Paper: PMC6045439 (part 2 of 2)
Source: Rummagene, which extracts columns of genes from supplementary tables. Genes are given as human symbols even where the study used another organism, and not in the table's order.

Column: BIT-115-2087-s002.xlsx-7_Cgr1_0_TlSS-TlES-Gene
Caption: Supporting information  Click here for additional data file
Genes (650): AADAT AASS ABCB6 ABCB8 ABCD1 ABCD2 ABCD3 ABCE1 ABCF2 ABCG1 ABCG2 ABHD10 ABL1 ACAD11 ACADL ACADVL ACAT2 ACLY ACO1 ACO2 ACOT13 ACSF3 ACSL3 ACSL4 ACSM1 ACSM3 ACSM4 ACSS1 ADCK1 ADCK5 ADPRS ADSL AFG2A AGAP2 AGR2 AGXT AIFM1 AIFM2 AIFM3 AK2 AK3 AK4 AKAP1 AKT1 ALAS1 ALAS2 ALDH18A1 ALDH1B1 ALDH1L1 ALDOA ALDOC AMACR AMBRA1 AMT ANKRD26 ANXA1 AP2M1 APEX2 ARAF ARG2 ARL2 ARL2BP ARMC1 ARRDC3 ARSB ASAH2 ASS1 ATAD3A ATF2 ATG13 ATG4D ATIC ATP2A1 ATP5F1A ATP5F1C ATP5F1D ATP5IF1 ATP5MC1 ATP5MC2 ATP5MC3 ATP5PD ATP5PF ATP6V0A4 ATP6V0B ATP6V0D1 ATP6V0D2 ATP6V1B2 ATP6V1C2 ATP6V1D ATP6V1E2 ATP6V1F ATP6V1G1 ATP6V1H ATPAF1 AURKAIP1 BBOX1 BCAT2 BCKDK BCL2 BCL2L13 BCL2L2 BCOR BCS1L BDH1 BDNF BECN1 BLOC1S1 BNIP3 BOK BOLA1 BRD8 BRINP3 CABS1 CAMK2A CAPN10 CAPRIN2 CASP8AP2 CASQ1 CAT CBR4 CCAR2 CCDC136 CCDC51 CD36 CDK1 CDS2 CERK CHAT CHCHD10 CHCHD3 CHCHD4 CHCHD7 CHMP2B CISD1 CISD3 CKMT2 CLIC4 CLN8 CLPX CLU CMC2 COQ10B COQ4 COQ5 COQ9 COX10 COX18 COX4I1 COX5B COX6A1 COX7A2L COX7B COX7C COX8A COXFA4 COXFA4L2 CPT1A CPT1B CRAT CREB1 CRY1 CRY2 CRYM CSDE1 CYB561D1 CYB5R1 CYC1 CYCS CYP24A1 CYP27B1 DCAKD DCPS DDAH1 DDAH2 DDIT4 DDX28 DDX6 DGAT2 DHODH DHRS1 DHX29 DISC1 DLAT DMAC2L DNAJA1 DNAJC15 DNAJC5 DNM1 DNM2 DRG2 DUSP18 DUSP21 DUSP26 EARS2 EDN1 EFHD1 ELK1 EPHA4 ESR2 ETFB ETFDH ETFRF1 EXOG EYA2 FADS1 FAM110B FAM162A FAM32A FARS2 FASN FASTKD2 FASTKD4 FASTKD5 FBXL4 FBXO7 FBXW7 FECH FEN1 FEZ1 FGR FKBP8 FNDC1 FOXO3 FTH1 FTMT FYN GABBR1 GAD1 GADD45GIP1 GATC GATM GCAT GCK GCKR GDAP1 GHITM GHR GK2 GLUL GLYAT GM2A GNG5 GNPAT GNRH1 GOT2 GPD2 GPRC5C GSK3B GTPBP8 HAAO HADH HADHA HAGH HAP1 HARS1 HAUS3 HAX1 HCFC1 HCLS1 HDHD3 HEATR1 HEMK1 HIGD1A HIGD2A HIVEP1 HK1 HK2 HNRNPK HSD17B10 HSD17B4 HSDL1 HSPA1A HSPA2 HSPB7 HSPD1 IDH1 IDH2 IDH3B IER3 ILF3 IVD KANK2 KCNJ11 KCNJ8 KIF1B KRAS KRT5 KYNU LDHAL6B LDHD LETM1 LETMD1 LGALS12 LIG3 LIPT1 LRRC10 LYN LYRM1 LYRM4 MAOB MAP1LC3B MAPK10 MAPK12 MAPK8 MAPK9 MARS2 MAT2B MAVS MCCC2 MCL1 ME2 ME3 METAP1D METTL17 MFF MFN2 MGME1 MGST1 MIEF1 MIEF2 MIMS1 MIPEP MIX23 MLYCD MMAA MMACHC MMADHC MMP2 MMUT MPC1 MPO MPST MPV17 MRPL2 MRPL20 MRPL23 MRPL24 MRPL28 MRPL30 MRPL34 MRPL37 MRPL41 MRPL43 MRPL46 MRPL48 MRPL49 MRPL57 MRPL9 MRPS2 MRPS24 MRPS30 MRRF MSTO1 MTCH2 MTCP1 MTFR1 MTFR1L MTG1 MTG2 MTHFD1 MTHFD1L MTHFD2L MTO1 MTOR MTRF1 MTUS1 MYH10 MYL10 MYOC NADK2 NAGS NAIF1 NAPG NAXE NBR1 NCBP1 NCOA4 NDRG4 NDUFA1 NDUFA6 NDUFA8 NDUFAF5 NDUFAF7 NDUFB11 NDUFB2 NDUFB4 NDUFB6 NDUFS4 NDUFS6 NDUFS7 NFXL1 NGB NIF3L1 NIPSNAP1 NIT1 NLN NME1 NME2 NMNAT3 NOA1 NOS1 NOS3 NOX4 NR3C1 NRDC NRGN NSUN4 NTHL1 NUBPL NUDT2 NUDT6 NUDT8 OAT OCIAD1 ODAD2 OGDH OGG1 OGT OMA1 OPA1 OTC OXCT1 OXSM P2RY1 P2RY12 P2RY2 PACRG PAK5 PALLD PARL PCCB PCK2 PDE12 PDE2A PDHA1 PDHA2 PDHX PDK1 PDK2 PDK4 PDP2 PDSS1 PERP PET100 PEX11B PFDN2 PFDN4 PGAM5 PHB1 PI4KB PICK1 PIF1 PINX1 PITRM1 PKM PLA2G15 PLN PMPCA PNPLA7 POLD3 PON2 PPA1 PPARGC1A PPARGC1B PPID PPIF PPM1K PPOX PPP2R2B PRDX1 PRDX3 PRIMPOL PRKCD PRKN PRR5L PRXL2A PSAP PSTK PTEN PTGR3 PTRH2 PTS PUS1 PYURF QDPR QRSL1 RAB11A RAB11B RAB1B RAB24 RAB32 RAB3D RAB8B RAF1 RAI1 RAI14 RHBDL2 RHOA RHOT1 RHOT2 RIPK1 RMDN3 RNF144B RPL34 RPS3 RPS6KA6 RPS6KB1 RPUSD1 RPUSD2 RPUSD3 RSAD1 RSAD2 RTN4IP1 RUNX1T1 SARDH SCO1 SCP2 SDHAF2 SECISBP2 SFXN1 SFXN2 SFXN3 SFXN5 SH3BP5 SHC1 SHMT2 SIAH3 SLC11A2 SLC16A1 SLC22A4 SLC25A12 SLC25A14 SLC25A17 SLC25A18 SLC25A19 SLC25A2 SLC25A20 SLC25A22 SLC25A25 SLC25A27 SLC25A29 SLC25A31 SLC25A35 SLC25A37 SLC25A4 SLC25A42 SLC25A43 SLC25A44 SLC25A45 SLC25A46 SLC25A47 SLC25A5 SLC27A1 SLC27A2 SLC35B3 SLC35F6 SLC44A1 SLC8A1 SLC8A3 SMDT1 SMIM20 SNCA SNCB SND1 SNN SNPH SOD2 SORD SOX10 SPART SPATA18 SPATA19 SPNS1 SQOR SRC SRGAP2 SRP19 SSBP1 STARD5 STARD7 STXBP1 SUCLA2 SUOX SUPV3L1 SYNE2 SYNJ2 TAMM41 TARS2 TAT TBC1D15 TCIRG1 TDRD7 TERT TFAP2C TFB1M TH THNSL1 TIMM10 TIMM10B TIMM17B TIMM22 TIMM9 TMBIM6 TMEM135 TMEM256 TMEM8B TNNC1 TOMM20 TOMM22 TOMM40L TOMM5 TOMM6 TPP1 TRAF6 TRAK2 TRIAP1 TRIT1 TRMT10C TRMU TSPO TSPOAP1 TST TUFM TUSC2 TWNK TXN2 TXNIP TXNL1 UACA UBA1 UBB UBIAD1 UBQLN3 UCP1 UCP3 UQCC5 UXS1 VAMP8 VASN VDAC2 VDAC3 VPS25 VRK2 WARS2 WWOX YBEY YKT6 YME1L1 ZFHX3 ZMIZ2

Column: BIT-115-2087-s002.xlsx-8_PICR_TlSS-TlES-Gene
Caption: Supporting information  Click here for additional data file
Genes (940): AADAT AASS ABCB10 ABCB6 ABCB8 ABCC12 ABCD1 ABCD2 ABCD3 ABCE1 ABCF2 ABCG1 ABCG2 ABHD10 ABHD11 ABHD12 ABL1 ACAD11 ACADL ACADVL ACAT2 ACBD3 ACLY ACO1 ACO2 ACOT13 ACOT2 ACOX1 ACSF2 ACSF3 ACSL3 ACSL4 ACSL6 ACSM1 ACSM3 ACSM4 ACSS1 ADCK1 ADCK5 ADPRS ADSL AFG2A AGAP2 AGO2 AGPAT5 AGPS AGR2 AGTPBP1 AGXT AIFM1 AIFM2 AIFM3 AK2 AK3 AK4 AKAP1 AKT1 ALAS1 ALAS2 ALDH18A1 ALDH1B1 ALDH1L1 ALDH2 ALDH5A1 ALDOA ALDOC ALKBH7 AMACR AMBRA1 AMT ANKRD26 ANXA1 AP2M1 APEX2 APOO APOOL ARAF ARG2 ARGLU1 ARL2 ARL2BP ARMC1 ARMC10 ARMCX3 ARRDC3 ARSB ASAH2 ASPNAT ASS1 ATAD1 ATAD3A ATF2 ATG13 ATG4D ATIC ATP12A ATP2A1 ATP4A ATP5F1A ATP5F1B ATP5F1C ATP5F1D ATP5F1E ATP5IF1 ATP5MC1 ATP5MC2 ATP5MC3 ATP5PD ATP5PF ATP6AP1 ATP6V0A2 ATP6V0A4 ATP6V0B ATP6V0C ATP6V0D1 ATP6V0D2 ATP6V1B2 ATP6V1C1 ATP6V1C2 ATP6V1D ATP6V1E2 ATP6V1F ATP6V1G1 ATP6V1G2 ATP6V1H ATPAF1 ATPAF2 ATXN3 AUH AURKAIP1 BAD BAX BBOX1 BCAT2 BCKDHB BCKDK BCL2 BCL2L11 BCL2L13 BCL2L2 BCOR BCS1L BDH1 BDNF BECN1 BFSP1 BLOC1S1 BNIP3 BNIP3L BOK BOLA1 BRAF BRD8 BRI3BP BRINP3 BSG CABS1 CAMK2A CAPN10 CAPRIN2 CARS2 CASP8AP2 CASQ1 CAT CAV1 CAVIN1 CBR4 CCAR2 CCDC136 CCDC51 CCT7 CD36 CDK1 CDS2 CERK CHAT CHCHD10 CHCHD3 CHCHD4 CHCHD6 CHCHD7 CHMP2B CHPF CISD1 CISD3 CKB CKMT2 CLIC1 CLIC4 CLN8 CLPB CLPX CLTC CLU CLYBL CMC2 CMPK2 COASY COQ10A COQ10B COQ4 COQ5 COQ8B COQ9 COX10 COX18 COX4I1 COX5A COX5B COX6A1 COX6B1 COX7A2 COX7A2L COX7B COX7C COX8A COXFA4 COXFA4L2 CPS1 CPT1A CPT1B CRAT CREB1 CRY1 CRY2 CRYM CS CSDE1 CYB561D1 CYB5R1 CYC1 CYCS CYP24A1 CYP27B1 DCAF5 DCAKD DCPS DDAH1 DDAH2 DDIT4 DDX28 DDX3X DDX6 DGAT2 DHODH DHRS1 DHX29 DHX32 DHX34 DHX57 DISC1 DLAT DLST DMAC2L DNAJA1 DNAJA3 DNAJB1 DNAJC11 DNAJC15 DNAJC27 DNAJC5 DNM1 DNM1L DNM2 DNM3 DPYSL2 DRG2 DUSP18 DUSP21 DUSP26 EARS2 ECHDC3 ECI1 EDN1 EEFSEC EFHD1 EHHADH ELK1 ELN EMC8 ENDOG EPHA4 ERAL1 ERN1 ESR1 ESR2 ETFA ETFB ETFDH ETFRF1 EXOG EYA2 FADS1 FAHD1 FAM110B FAM162A FAM32A FARS2 FASN FASTK FASTKD2 FASTKD4 FASTKD5 FBXL4 FBXO7 FBXW7 FDX2 FDXR FECH FEN1 FEZ1 FGR FITM2 FKBP4 FKBP8 FNDC1 FOXO3 FPGS FTH1 FTMT FYN GABARAPL1 GABBR1 GAD1 GADD45B GADD45GIP1 GALC GATC GATM GCAT GCK GCKR GDAP1 GFER GHITM GHR GK GK2 GLDC GLOD4 GLRX2 GLRX5 GLS GLS2 GLUD1 GLUL GLYAT GLYCTK GM2A GNG5 GNPAT GNRH1 GOLPH3 GOT2 GPD2 GPER1 GPRC5C GPX1 GPX4 GRPEL2 GRSF1 GSK3A GSK3B GSR GSTZ1 GTPBP8 HAAO HADH HADHA HAGH HAP1 HARS1 HAUS3 HAX1 HCFC1 HCLS1 HDHD3 HEATR1 HEMK1 HIBADH HIF3A HIGD1A HIGD2A HIVEP1 HK1 HK2 HNRNPK HSD17B10 HSD17B4 HSDL1 HSPA1A HSPA1B HSPA2 HSPA4 HSPB7 HSPD1 HTT IARS2 IBA57 IDE IDH1 IDH2 IDH3A IDH3B IER3 ILF3 IMMT IQCE IREB2 ISCA2 IVD JTB KANK2 KCNJ11 KCNJ8 KCNMA1 KIF1B KRAS KRT5 KYNU LACTB LDHAL6B LDHD LETM1 LETMD1 LGALS12 LIG3 LIPT1 LONP1 LRP5 LRRC10 LRRC59 LRRK2 LTBP1 LYN LYRM1 LYRM4 MACROD1 MAFF MAOA MAOB MAP1LC3B MAP2K2 MAPK1 MAPK10 MAPK12 MAPK14 MAPK8 MAPK8IP1 MAPK9 MARS2 MAT2B MAVS MCCC2 MCL1 MCUR1 MDH2 ME1 ME2 ME3 MECP2 METAP1D METTL17 MFF MFN1 MFN2 MGME1 MGST1 MICU3 MIEF1 MIEF2 MIMS1 MIPEP MIX23 MLXIP MLYCD MMAA MMACHC MMADHC MMP2 MMUT MOAP1 MPC1 MPST MPV17 MRM1 MRM3 MRPL17 MRPL2 MRPL20 MRPL22 MRPL23 MRPL24 MRPL28 MRPL30 MRPL34 MRPL37 MRPL38 MRPL41 MRPL43 MRPL45 MRPL46 MRPL48 MRPL49 MRPL53 MRPL58 MRPL9 MRPS18A MRPS2 MRPS24 MRPS25 MRPS30 MRPS34 MRPS6 MRRF MSTO1 MTCH1 MTCH2 MTCP1 MTFR1 MTFR1L MTG1 MTG2 MTHFD1 MTHFD1L MTHFD2 MTHFD2L MTHFS MTO1 MTOR MTRF1 MTUS1 MTX2 MYH10 MYL10 MYOC MYOM2 NADK2 NAGS NAIF1 NAPG NAXE NBR1 NCBP1 NCOA4 NDFIP2 NDRG4 NDUFA1 NDUFA12 NDUFA6 NDUFA8 NDUFAF1 NDUFAF5 NDUFAF7 NDUFB11 NDUFB2 NDUFB4 NDUFB6 NDUFS4 NDUFS6 NDUFS7 NEFH NFXL1 NGB NGFR NIF3L1 NIPSNAP1 NIPSNAP2 NIT1 NLN NLRX1 NME1 NME2 NME3 NMNAT3 NOA1 NOS1 NOS3 NOX4 NPTX1 NR3C1 NRDC NRGN NSUN4 NT5C NT5C3A NT5DC3 NT5M NTHL1 NTSR1 NUBPL NUDT1 NUDT2 NUDT6 NUDT8 OAT OCIAD1 ODAD2 OGA OGDH OGG1 OGT OMA1 OPA1 OPA3 OTC OXCT1 OXSM P2RY1 P2RY12 P2RY2 PACRG PACS2 PAK5 PALLD PANK2 PARL PCCB PCK2 PDE12 PDE2A PDHA1 PDHA2 PDHX PDK1 PDK2 PDK4 PDSS1 PERP PET100 PEX11B PFDN2 PFDN4 PGAM5 PGS1 PHB1 PHB2 PHYHIPL PI4K2A PI4KB PICK1 PIF1 PIN1 PINK1 PITRM1 PKM PLA2G15 PLN PMPCA PNPLA7 POLD3 POLDIP2 PON2 POR PPA1 PPARGC1A PPARGC1B PPID PPIF PPL PPM1E PPM1K PPOX PPP1CC PPP2R2B PPTC7 PRDX1 PRDX2 PRDX3 PRDX4 PRELID1 PRIMPOL PRKACA PRKAR2B PRKCA PRKCD PRKCE PRKN PRR5L PRSS35 PRXL2A PSAP PSTK PTEN PTGR3 PTRH2 PTS PUS1 PYURF QDPR QRSL1 RAB11A RAB11B RAB11FIP5 RAB1B RAB24 RAB32 RAB35 RAB3D RAB4B RAB8B RAF1 RAI1 RAI14 RANBP2 RAP1GDS1 RDH13 RDH14 REEP1 REXO2 RFK RHBDL2 RHBDL3 RHOA RHOT1 RHOT2 RILP RIPK1 RMDN3 RNASEH1 RNF144B ROMO1 RPL10A RPL34 RPS3 RPS6KA6 RPS6KB1 RPUSD1 RPUSD2 RPUSD3 RRM2B RSAD1 RSAD2 RTN4IP1 RUMY1 RUNX1T1 SARDH SARM1 SARS2 SCCPDH SCO1 SCP2 SDHAF2 SDHC SECISBP2 SFXN1 SFXN2 SFXN3 SFXN5 SGK1 SGPP1 SH3BP5 SHC1 SHMT2 SIAH3 SIRT1 SLC11A2 SLC16A1 SLC22A4 SLC25A1 SLC25A10 SLC25A11 SLC25A12 SLC25A13 SLC25A14 SLC25A17 SLC25A18 SLC25A19 SLC25A2 SLC25A20 SLC25A22 SLC25A23 SLC25A24 SLC25A25 SLC25A27 SLC25A28 SLC25A29 SLC25A3 SLC25A31 SLC25A32 SLC25A33 SLC25A35 SLC25A36 SLC25A37 SLC25A38 SLC25A39 SLC25A4 SLC25A42 SLC25A43 SLC25A44 SLC25A45 SLC25A46 SLC25A47 SLC25A5 SLC27A1 SLC27A2 SLC30A6 SLC35B3 SLC35F6 SLC44A1 SLC8A1 SLC8A2 SLC8A3 SLC9A6 SLIT3 SMDT1 SMIM20 SMURF1 SNCA SNCB SND1 SNN SNPH SOD2 SORD SOX10 SPART SPATA18 SPATA19 SPNS1 SPTLC2 SQOR SRC SRGAP2 SRP19 SSBP1 STARD13 STARD5 STARD7 STK11 STXBP1 SUCLA2 SUCLG2 SUGCT SUOX SUPV3L1 SYBU SYNE2 SYNJ2 TAMM41 TANGO2 TARS2 TAT TBC1D15 TCIRG1 TDRD7 TDRKH TERT TFAP2C TFB1M TH THNSL1 THRA TIMCC TIMM10 TIMM10B TIMM13 TIMM17A TIMM17B TIMM22 TIMM44 TIMM9 TMBIM6 TMEM102 TMEM11 TMEM135 TMEM160 TMEM256 TMEM65 TMEM8B TMLHE TMTC1 TNFRSF1A TNNC1 TNRC18 TOMM20 TOMM22 TOMM34 TOMM40 TOMM40L TOMM5 TOMM6 TOMM70 TPP1 TRAF6 TRAK1 TRAK2 TRAP1 TRIAP1 TRIT1 TRMT10C TRMU TSHZ3 TSPO TSPOAP1 TST TTC19 TUFM TUSC2 TWNK TXN2 TXNIP TXNL1 TYMS UACA UBA1 UBB UBIAD1 UBQLN3 UCP1 UCP2 UCP3 UQCC5 UQCRC1 UQCRFS1 USP30 UXS1 VAMP8 VARS2 VASN VDAC1 VDAC2 VDAC3 VHL VPS13C VPS25 VRK2 VWA8 WARS2 WDR81 WWOX YARS2 YBEY YKT6 YME1L1 YRDC YWHAZ ZDHHC8 ZFHX3 ZMIZ2

Column: BIT-115-2087-s002.xlsx-9_PICR_extended_Identified-Gene
Caption: Supporting information  Click here for additional data file
Genes (850): AADAT ABCB10 ABCB6 ABCB8 ABCC12 ABCD1 ABCD2 ABCD3 ABCE1 ABCF2 ABCG1 ABCG2 ABHD10 ABHD11 ACAD11 ACADL ACADVL ACAT2 ACBD3 ACLY ACO1 ACO2 ACOT13 ACOT2 ACOX1 ACSF2 ACSF3 ACSL3 ACSL4 ACSL6 ACSM1 ACSM3 ACSM4 ACSS1 ADCK1 ADCK5 ADPRS ADSL AFG2A AGAP2 AGO2 AGPAT5 AGPS AGR2 AGXT AIFM1 AIFM2 AIFM3 AK2 AK3 AK4 AKAP1 ALAS1 ALAS2 ALDH18A1 ALDH1L1 ALDH2 ALDH5A1 ALDOA ALDOC ALKBH7 AMACR AMBRA1 AMT ANKRD26 ANXA1 AP2M1 APEX2 APOO APOOL ARAF ARG2 ARGLU1 ARL2 ARL2BP ARMC1 ARMC10 ARRDC3 ASAH2 ASPNAT ASS1 ATAD1 ATF2 ATG13 ATG4D ATIC ATP12A ATP2A1 ATP4A ATP5F1A ATP5F1B ATP5F1C ATP5F1D ATP5IF1 ATP5MC1 ATP5MC2 ATP5MC3 ATP5PD ATP5PF ATP6AP1 ATP6V0A2 ATP6V0A4 ATP6V0B ATP6V0C ATP6V0D1 ATP6V0D2 ATP6V1B2 ATP6V1C1 ATP6V1C2 ATP6V1D ATP6V1F ATP6V1G1 ATP6V1G2 ATPAF1 ATPAF2 ATXN3 AUH AURKAIP1 BAD BAX BBOX1 BCAT2 BCKDHB BCKDK BCL2L13 BCL2L2 BCOR BCS1L BDH1 BECN1 BFSP1 BLOC1S1 BNIP3 BNIP3L BOK BOLA1 BRD8 BRI3BP BRINP3 BSG CABS1 CAPN10 CAPRIN2 CARS2 CASP8AP2 CASQ1 CAT CBR4 CCAR2 CCDC136 CCDC51 CCT7 CD36 CDK1 CDS2 CERK CHAT CHCHD10 CHCHD4 CHCHD6 CHCHD7 CHMP2B CHPF CISD1 CISD3 CKB CKMT2 CLIC1 CLIC4 CLN8 CLPB CLPX CLTC CLU CLYBL CMC2 CMPK2 COASY COQ10A COQ10B COQ4 COQ5 COQ8B COQ9 COX18 COX4I1 COX5A COX5B COX6A1 COX6B1 COX7A2 COX7A2L COX7B COX7C COX8A COXFA4 COXFA4L2 CPS1 CPT1A CPT1B CRAT CREB1 CRY1 CRY2 CRYM CS CSDE1 CYB561D1 CYB5R1 CYC1 CYCS CYP24A1 CYP27B1 DCAF5 DCAKD DCPS DDAH1 DDAH2 DDIT4 DDX3X DDX6 DGAT2 DHODH DHRS1 DHX29 DHX32 DHX34 DHX57 DLAT DLST DMAC2L DNAJA1 DNAJA3 DNAJB1 DNAJC11 DNAJC15 DNAJC27 DNAJC5 DNM1 DNM1L DNM2 DNM3 DPYSL2 DRG2 DUSP21 DUSP26 EARS2 ECHDC3 ECI1 EDN1 EFHD1 EHHADH ELK1 EMC8 ENDOG ERAL1 ERN1 ETFA ETFB ETFDH ETFRF1 EXOG FADS1 FAHD1 FAM162A FAM32A FASN FASTK FASTKD2 FASTKD4 FBXL4 FBXO7 FBXW7 FDX2 FDXR FECH FEZ1 FITM2 FKBP4 FKBP8 FNDC1 FOXO3 FPGS FTH1 FYN GABARAPL1 GABBR1 GAD1 GADD45B GADD45GIP1 GALC GATC GATM GCAT GCK GCKR GDAP1 GHITM GHR GK GK2 GLDC GLRX2 GLRX5 GLS2 GLUD1 GLUL GLYAT GLYCTK GM2A GNPAT GNRH1 GOLPH3 GOT2 GPD2 GPER1 GPRC5C GPX1 GPX4 GRPEL2 GRSF1 GSK3A GSK3B GSR GSTZ1 GTPBP8 HAAO HADH HADHA HAGH HAP1 HARS1 HAUS3 HAX1 HCFC1 HCLS1 HEATR1 HEMK1 HIBADH HIF3A HIGD1A HIGD2A HIVEP1 HK1 HK2 HNRNPK HSD17B10 HSD17B4 HSDL1 HSPA1A HSPA2 HSPA4 HSPB7 HSPD1 IARS2 IBA57 IDE IDH1 IDH2 IDH3A IDH3B IER3 ILF3 IMMT IQCE IREB2 ISCA2 IVD JTB KANK2 KCNJ11 KCNJ8 KIF1B KRAS KRT5 LACTB LDHAL6B LDHD LETM1 LETMD1 LGALS12 LIG3 LIPT1 LONP1 LRP5 LRRC59 LRRK2 LYN LYRM1 MACROD1 MAFF MAOA MAOB MAP1LC3B MAP2K2 MAPK1 MAPK10 MAPK12 MAPK14 MAPK8 MAPK8IP1 MAPK9 MAT2B MAVS MCCC2 MCL1 MCUR1 MDH2 ME1 ME2 ME3 MECP2 METAP1D METTL17 MFF MFN1 MFN2 MGME1 MGST1 MICU3 MIEF1 MIEF2 MIMS1 MIX23 MLXIP MLYCD MMAA MMACHC MMADHC MMP2 MMUT MPC1 MPST MPV17 MRM1 MRM3 MRPL17 MRPL2 MRPL20 MRPL22 MRPL23 MRPL24 MRPL28 MRPL30 MRPL37 MRPL38 MRPL41 MRPL43 MRPL45 MRPL46 MRPL48 MRPL49 MRPL53 MRPL58 MRPL9 MRPS18A MRPS2 MRPS24 MRPS25 MRPS30 MRPS34 MRPS6 MRRF MSTO1 MTCH1 MTCH2 MTCP1 MTFR1 MTFR1L MTG1 MTG2 MTHFD1 MTHFD2 MTHFD2L MTHFS MTO1 MTOR MTRF1 MTUS1 MTX2 MYH10 MYL10 MYOC MYOM2 NADK2 NAGS NAIF1 NAPG NAXE NBR1 NCBP1 NCOA4 NDFIP2 NDRG4 NDUFA1 NDUFA12 NDUFA6 NDUFA8 NDUFAF1 NDUFAF5 NDUFAF7 NDUFB11 NDUFB2 NDUFB4 NDUFB6 NDUFS4 NDUFS6 NDUFS7 NEFH NFXL1 NGB NGFR NIF3L1 NIPSNAP1 NIPSNAP2 NIT1 NLN NLRX1 NME1 NME2 NME3 NMNAT3 NOA1 NOS1 NOS3 NOX4 NPTX1 NR3C1 NRDC NRGN NSUN4 NT5C NT5DC3 NT5M NTHL1 NTSR1 NUDT1 NUDT2 NUDT6 NUDT8 OAT OCIAD1 OGA OGDH OGG1 OGT OMA1 OPA1 OPA3 OTC OXSM P2RY1 PACS2 PALLD PANK2 PARL PCCB PCK2 PDE12 PDE2A PDHA1 PDHX PDK1 PDK2 PDK4 PDSS1 PERP PET100 PEX11B PFDN2 PFDN4 PGAM5 PGS1 PHB1 PHB2 PHYHIPL PI4K2A PI4KB PICK1 PIF1 PIN1 PINK1 PITRM1 PKM PLA2G15 PMPCA PNPLA7 POLD3 POLDIP2 PON2 POR PPA1 PPARGC1A PPARGC1B PPID PPIF PPL PPM1E PPM1K PPOX PPP1CC PPTC7 PRDX1 PRDX2 PRDX3 PRDX4 PRELID1 PRIMPOL PRKACA PRKAR2B PRKCD PRR5L PRSS35 PRXL2A PSAP PSTK PTEN PTGR3 PTRH2 PTS PUS1 PYURF QDPR QRSL1 RAB11A RAB11B RAB11FIP5 RAB1B RAB24 RAB32 RAB35 RAB3D RAB4B RAB8B RAF1 RAI1 RAI14 RANBP2 RAP1GDS1 RDH13 RDH14 REXO2 RFK RHBDL2 RHBDL3 RHOA RHOT1 RHOT2 RILP RIPK1 RMDN3 RNASEH1 RNF144B ROMO1 RPL10A RPL34 RPS3 RPS6KA6 RPS6KB1 RPUSD1 RPUSD2 RPUSD3 RRM2B RSAD1 RSAD2 RTN4IP1 RUMY1 SARDH SARM1 SARS2 SCCPDH SCO1 SCP2 SDHAF2 SDHC SECISBP2 SFXN1 SFXN2 SFXN3 SGK1 SH3BP5 SHC1 SHMT2 SIAH3 SIRT1 SLC11A2 SLC16A1 SLC22A4 SLC25A1 SLC25A10 SLC25A11 SLC25A12 SLC25A14 SLC25A17 SLC25A18 SLC25A19 SLC25A2 SLC25A20 SLC25A22 SLC25A23 SLC25A24 SLC25A25 SLC25A27 SLC25A28 SLC25A29 SLC25A3 SLC25A31 SLC25A32 SLC25A33 SLC25A35 SLC25A36 SLC25A37 SLC25A38 SLC25A39 SLC25A4 SLC25A42 SLC25A43 SLC25A44 SLC25A45 SLC25A47 SLC25A5 SLC27A1 SLC27A2 SLC30A6 SLC35B3 SLC35F6 SLC44A1 SLC8A2 SLC9A6 SLIT3 SMDT1 SMURF1 SNCA SNCB SNPH SOD2 SORD SOX10 SPART SPATA18 SPATA19 SPNS1 SPTLC2 SQOR SRC SRGAP2 SRP19 SSBP1 STARD13 STARD5 STARD7 STK11 STXBP1 SUCLA2 SUCLG2 SUOX SUPV3L1 SYBU SYNE2 SYNJ2 TAMM41 TANGO2 TARS2 TAT TBC1D15 TCIRG1 TDRD7 TDRKH TERT TFAP2C TFB1M TIMCC TIMM10 TIMM10B TIMM13 TIMM17A TIMM17B TIMM22 TIMM44 TIMM9 TMBIM6 TMEM102 TMEM135 TMEM160 TMEM256 TMEM65 TMEM8B TNFRSF1A TNNC1 TNRC18 TOMM20 TOMM22 TOMM34 TOMM40 TOMM40L TOMM6 TOMM70 TPP1 TRAF6 TRAK1 TRAK2 TRAP1 TRIAP1 TRIT1 TRMU TSHZ3 TSPO TSPOAP1 TST TTC19 TUFM TUSC2 TWNK TXN2 TXNIP TXNL1 TYMS UACA UBA1 UBIAD1 UBQLN3 UCP1 UCP2 UCP3 UQCRC1 UQCRFS1 USP30 UXS1 VAMP8 VARS2 VASN VDAC1 VDAC2 VDAC3 VHL VPS13C VPS25 VRK2 WARS2 WDR81 WWOX YARS2 YBEY YKT6 YME1L1 YRDC YWHAZ ZDHHC8 ZFHX3 ZMIZ2
